Paper: PMC5971210
Gene lists read by software from the paper's tables and supplementary files (Rummagene). Names were converted to human gene symbols, whatever the organism studied; row order is not kept.

Column: main.nxml--Unnamed_0
Genes (17): ANKS1B, BCL2L13, CSF3, ELSPBP1, GBA3, GJA8, HMGN3, IGH, LRP1B, MED24, NOS1, PDE7B, PDGFD, PSMD3, SCGN, SLC2A10, TRPA1
